Paper: PMC11513349
Source: Rummagene, which extracts columns of genes from supplementary tables. Genes are given as human symbols even where the study used another organism, and not in the table's order.

Column: DataSheet1.XLSX-Data_table-Coding_mRNA; DataSheet1.XLSX-Sheet2-Unnamed_3
Genes (64): AIFM1, AIFM2, ATP5F1B, C1QBP, CA5A, CCDC90B, CHCHD10, COA3, COX4I2, COX5B, COX7A1, COX8A, DIABLO, DLD, DNAJC19, ETHE1, FARS2, GATD3, GLRX2, GRPEL1, HINT2, HOGA1, HTRA2, ISCU, LONP1, LRPPRC, MCEE, MICU3, MLYCD, MRM3, MRPL14, MRPL32, MRPL33, MRPL34, MRPL52, MRRF, MSRA, MTFR1, MTPAP, MTRF1L, MUL1, NAGS, NDUFB11, NDUFB8, NDUFS4, NDUFV2, NFU1, NUDT8, NUDT9, PC, PDK1, PDK2, PUS1, REXO2, SARS2, SCO1, SDHAF2, SIRT5, SLC25A18, SLC9B2, SMDT1, SOD2, STAR, TMEM70

Column: DataSheet1.XLSX-Data_table-Ensembl; DataSheet1.XLSX-Sheet2-Ensembl
Genes (65): AIFM1, AIFM2, ATP5F1B, C1QBP, CA5A, CCDC90B, CHCHD10, COA3, COX4I2, COX5B, COX7A1, COX8A, DIABLO, DLD, DNAJC19, ETHE1, FARS2, GATD3, GLRX2, GRPEL1, HINT2, HMGCS2, HOGA1, HTRA2, ISCU, LONP1, LRPPRC, MCEE, MICU3, MLYCD, MRM3, MRPL14, MRPL32, MRPL33, MRPL34, MRPL52, MRRF, MSRA, MTFR1, MTPAP, MTRF1L, MUL1, NAGS, NDUFB11, NDUFB8, NDUFS4, NDUFV2, NFU1, NUDT8, NUDT9, PC, PDK1, PDK2, PUS1, REXO2, SARS2, SCO1, SDHAF2, SIRT5, SLC25A18, SLC9B2, SMDT1, SOD2, STAR, TMEM70

Column: DataSheet1.XLSX-Sheet1-FARS2
Genes (63): AIFM1, AIFM2, ATP5F1B, C1QBP, CA5A, CCDC90B, CHCHD10, COA3, COX4I2, COX5B, COX7A1, COX8A, DIABLO, DLD, DNAJC19, ETHE1, GATD3, GLRX2, GRPEL1, HINT2, HOGA1, HTRA2, ISCU, LONP1, LRPPRC, MCEE, MICU3, MLYCD, MRM3, MRPL14, MRPL32, MRPL33, MRPL34, MRPL52, MRRF, MSRA, MTFR1, MTPAP, MTRF1L, MUL1, NAGS, NDUFB11, NDUFB8, NDUFS4, NDUFV2, NFU1, NUDT8, NUDT9, PC, PDK1, PDK2, PUS1, REXO2, SARS2, SCO1, SDHAF2, SIRT5, SLC25A18, SLC9B2, SMDT1, SOD2, STAR, TMEM70

Column: DataSheet1.XLSX-Sheet1-ENSG00000145982
Genes (64): AIFM1, AIFM2, ATP5F1B, C1QBP, CA5A, CCDC90B, CHCHD10, COA3, COX4I2, COX5B, COX7A1, COX8A, DIABLO, DLD, DNAJC19, ETHE1, GATD3, GLRX2, GRPEL1, HINT2, HMGCS2, HOGA1, HTRA2, ISCU, LONP1, LRPPRC, MCEE, MICU3, MLYCD, MRM3, MRPL14, MRPL32, MRPL33, MRPL34, MRPL52, MRRF, MSRA, MTFR1, MTPAP, MTRF1L, MUL1, NAGS, NDUFB11, NDUFB8, NDUFS4, NDUFV2, NFU1, NUDT8, NUDT9, PC, PDK1, PDK2, PUS1, REXO2, SARS2, SCO1, SDHAF2, SIRT5, SLC25A18, SLC9B2, SMDT1, SOD2, STAR, TMEM70
